Paper: PMC6158257
Gene lists read by software from the paper's tables and supplementary files (Rummagene). Names were converted to human gene symbols, whatever the organism studied; row order is not kept.

Column: 41598_2018_32685_MOESM3_ESM.xls-Mass_spec_KBM7_WT-KO_USP45-Gene_Symbol
Caption: Mass spec Support data
Genes (120): ACTB ACTBL2 ALB ARHGAP9 ASAP2 ATAD3B BAG6 BAZ2B BCLAF1 CAD CAND1 CCAR1 CCDC50 CCT3 CCT4 CLTC CLTCL1 COPA COPG1 CRACD CSE1L CTTNBP2 DBF4B DCD DDB1 DDX46 DHX9 EIF3A EIF3C EIF4A1 EIF4G1 EPB41L2 EPPK1 EPRS1 FASN FLNA FLNB FLNC H2AC11 H2BC26 H3-5 H4C1 HNRNPU HSP90AA1 HSP90AB1 HSPA1A HSPA1L HSPA5 HSPA6 HSPA8 IARS1 IPO5 KCNAB3 KIF11 KPNB1 LARS1 MSH3 MSH6 MTHFD1 MYBBP1A MYH10 MYH11 MYH14 MYH9 NEFM NPM1 NSUN4 OTUB1 PBRM1 PCBP2 PHGDH PLEC PLXND1 POLR2B POTEE PRH1 PRKDC PRMT5 PRPF8 RPS27A RPS3 RPS4X SF3B1 SF3B2 SF3B3 SGO2 SLAIN1 SMC2 SMC4 SNRNP200 SPDL1 SPTAN1 SPTBN1 STAG2 TBR1 TCP1 THRAP3 TNPO1 TP53BP1 TPP2 TRAP1 TRIM28 TUBA1B TUBA4B TUBB TUBB1 TUBB2B TUBB3 TUBB4A TUBB4B U2SURP UBR5 UGGT1 UPF1 USP11 USP34 USP45 USP9X VCAN VPS13D

Column: 41598_2018_32685_MOESM3_ESM.xls-Mass_spec_U2Os_WT-KO_USP45-Gene_Symbol
Caption: Mass spec Support data
Genes (128): ABI3BP ACTB ACTBL2 AGBL1 AHNAK ANKRD34C ATF7 ATXN2L CDH23 CLSTN1 COL17A1 CORO1B CPNE3 CPNE5 CPNE7 CPNE8 CPNE9 CRISP3 CRMP1 CUL1 DDX21 DIAPH2 DOCK1 DPYSL2 DPYSL3 DYNLL1 EEF1A2 EEF1D EIF2S1 EIF3J ERAL1 ERCC1 ERH FBXO5 FCHSD2 GAPDH GFAP H2AC11 H2BC5 H3-4 H4C1 HBD HNRNPA1 HNRNPH1 HNRNPU IRAG2 LAMB2 LANCL1 LYZ MAX MIF MRPS2 MRPS23 MRPS28 MRPS9 NPM1 OTUD4 P4HB PALD1 PCM1 POTEE PRH1 PRKDC PSAT1 PSME3 RAD51B RBBP8 RBM3 RBX1 RPL11 RPL12 RPL13 RPL22 RPL23 RPL27 RPL27A RPL29 RPL3 RPL30 RPL31 RPL35 RPL36 RPL38 RPL4 RPL6 RPLP1 RPLP2 RPS14 RPS16 RPS18 RPS19 RPS2 RPS20 RPS23 RPS25 RPS27A RPS27L RPS4X RPS5 RPS9 SIPA1L1 SNRPD3 SOWAHA SPDL1 SPTBN1 SRXN1 STRN4 SULT1C2 TADA2B THNSL1 TJP2 TRDN TRIM21 TRRAP TUBA4B TUBB2B TUBB3 TUT4 TUT7 USP4 USP45 WNK1 WNK2 WNK3 XRCC6 YBX1 ZNF101 ZNF225
